Paper: PMC4264614
Gene lists read by software from the paper's tables and supplementary files (Rummagene). Names were converted to human gene symbols, whatever the organism studied; row order is not kept.

Column: cin-suppl.1-2014-145.nxml--GENE-NAME
Caption: diagnostic accuracy under LOOCV is always the majority ratio of this dataset: 0.7234 (34/47). **Table 4**  The 17 overfitting genes of the top 200 selected genesCCNT2RWDD3USP2APPBP2CCPG1NAB2HUS1SH3TC1MOCS2TM9SF3UBE2J1VPS53KBTBD4DLG1GTF2H4TRMT1
Genes (16): APPBP2 CCNT2 CCPG1 DLG1 GTF2H4 HUS1 KBTBD4 MOCS2 NAB2 RWDD3 SH3TC1 TM9SF3 TRMT1 UBE2J1 USP2 VPS53

Column: cin-suppl.1-2014-145.pdf-15-b_gENE-NAME
Genes (13): APPBP2 CCNT2 DLG1 HUS1 KBTBD4 MOCS2 NAB2 RWDD3 TM9SF3 TRMT1 UBE2J1 USP2 VPS53
